Paper: PMC5305272
Gene lists read by software from the paper's tables and supplementary files (Rummagene). Names were converted to human gene symbols, whatever the organism studied; row order is not kept.

Column: ppat.1006191.s014.docx-0-Clone
Caption: from patient SR/SR-1 (cell lines R1-R5) and SR/CI-2 (cell lines C1-C5). As demonstrated in **S8 Table**  CD8 T cell lines TCR deep sequencing.(DOCX)  Click here for additional data file
Genes (6): CD1A, C5, CD1D, C4A, C3, C2
